Paper: PMC12512707
Source: Rummagene, which extracts columns of genes from supplementary tables. Genes are given as human symbols even where the study used another organism, and not in the table's order.

Column: 12974_2025_Article_3555.nxml-Table_2-NAME
Genes (6): ITGB1, ADGRG3, CXCL8, SLC3A2, CD44, PECAM1
